Paper: PMC12198499
Gene lists read by software from the paper's tables and supplementary files (Rummagene). Names were converted to human gene symbols, whatever the organism studied; row order is not kept.

Column: btaf282.nxml-Table_4-Gene
Genes (7): SHPRH, NXPH1, RGS19, LRPAP1, SORCS2, ZNF23, BBC3
